Paper: PMC7204506
Source: Rummagene, which extracts columns of genes from supplementary tables. Genes are given as human symbols even where the study used another organism, and not in the table's order.

Column: fendo-11-00238.nxml--Gene_symbol
Caption: in T1D patients across time: CYP4F22, LYPD3, PMP22, MAP1LC3C, HS3ST2, GPNMB, CDH6, and PKD2L1 (**Table 1**)  Linear mixed model estimates ± standard error (SE) for the expression of genes which significantly modify the slope of estimated glomerular filtration rate in Type 1 diabetes patients across timeCYP4F22LYPD3PMP22MAP1LC3CHS3ST2GPNMBCDH6PKD2L1
Genes (8): CYP4F22, LYPD3, HS3ST2, PMP22, GPNMB, CDH6, MAP1LC3C, PKD2L1
